Paper: PMC3733613 (part 2 of 3)
Source: Rummagene, which extracts columns of genes from supplementary tables. Genes are given as human symbols even where the study used another organism, and not in the table's order.

Column: 1479-5876-11-177-S4.xls-Third_Module_GSEA-Unnamed_0
Genes (1298): A2M, AANAT, ABCA1, ABCA6, ABCB1, ABCB11, ABCB4, ABCC2, ABCE1, ABI3, ACE, ACHE, ACP5, ACTN2, ACTN3, ACVRL1, ADA, ADAM19, ADAM2, ADAM22, ADAM23, ADAM9, ADAMTS13, ADAMTS4, ADAMTS5, ADCY2, ADCY6, ADCY8, ADCYAP1, ADGRB1, ADI1, ADM, ADORA1, ADORA2A, ADORA2B, ADRA1B, ADRA2A, ADRA2C, ADRB1, ADRB2, ADRB3, AGA, AGRP, AGT, AGTR2, AHSG, AKAP3, AKAP5, AKR7A2, ALB, ALDH6A1, AMBP, AMH, AMHR2, AMOT, AMPD3, ANG, ANGPTL3, ANK1, ANKRA2, ANOS1, ANTXR2, AOAH, AP1G1, AP1M2, AP1S1, AP3S1, APBB1IP, APCS, APOA1, APOA2, APOA4, APOB, APOC1, APOC2, APOC3, APOD, APOE, APOF, APOH, AREG, ARFIP2, ARHGAP27, ARHGAP31, ARHGDIB, ARHGDIG, ARHGEF18, ARHGEF25, ART1, ARVCF, ASF1A, ASGR1, ASGR2, ASIC1, ASIC2, ASIC3, ASIP, ATP23, ATP2A3, ATP2B2, ATP2B4, ATRNL1, AVP, AVPR1A, AVPR1B, AZGP1, BACE2, BCAP29, BCAP31, BDKRB1, BGLAP, BGN, BLMH, BMP1, BMP2, BMP3, BMP4, BMP7, BMPER, BMPR1B, BMPR2, BNIP3, BPI, BSG, BTG2, C1QA, C1QB, C1QC, C1R, C1S, C2, C3, C3AR1, C4A, C4BPA, C5, C5AR2, C7, C8B, C9, CABP1, CACNA1B, CACNA1C, CACNA1D, CACNA1I, CACNA2D2, CACNG2, CALB2, CALCA, CALCR, CALCRL, CAMP, CAMTA1, CANX, CAPNS1, CASK, CBY2, CCK, CCL11, CCL19, CCL21, CCL22, CCL3, CCL3L1, CCL4, CCL5, CCL7, CCN2, CCN4, CCN5, CCR1, CCR4, CD101, CD14, CD151, CD200, CD36, CD3D, CD40LG, CD44, CD46, CD47, CD53, CD63, CD74, CD81, CD82, CD9, CDC42BPG, CDC42SE1, CDC45, CDH1, CDH12, CDH15, CDH3, CDK17, CEL, CELF1, CEP44, CEP57, CFB, CFD, CFH, CFHR1, CFHR3, CFHR4, CFHR5, CFI, CFP, CFTR, CGA, CHAD, CHD3, CHGA, CHMP4C, CHRDL2, CHRM1, CHRM2, CHRM3, CHRM4, CHRM5, CHRNA7, CHST9, CIB1, CKAP2, CLCA1, CLCA2, CLDN1, CLDN11, CLDN16, CLDN2, CLDN3, CLDN4, CLDN5, CLDN6, CLDN7, CLDN8, CLEC3B, CLINT1, CLTCL1, CLU, CMA1, CMKLR2, CNKSR2, CNMD, CNOT1, CNOT6, CNP, CNR1, CNR2, CNTNAP2, CNTNAP4, COL13A1, COL14A1, COL18A1, COL1A1, COL1A2, COL23A1, COL25A1, COL2A1, COL3A1, COL4A1, COL4A2, COL4A3, COL4A4, COL4A5, COL4A6, COL5A1, COL5A3, COL6A1, COL6A2, COL6A3, COL7A1, COL8A1, COL9A1, COL9A2, COL9A3, COMP, COPA, COPG2, CORO1A, CORT, COXFA4L2, CP, CPAMD8, CPB2, CPE, CPM, CPN1, CPT1B, CR1, CR2, CRB1, CREG1, CRH, CRHBP, CRHR1, CRHR2, CRIPT, CROT, CRYAA, CSDE1, CSF2, CSF3, CST3, CST7, CSTA, CTAG1A, CTRB1, CTRC, CTRL, CTSB, CTSD, CTSE, CTSG, CTSK, CTSS, CUBN, CXCL1, CXCL10, CXCL11, CXCL12, CXCL13, CXCL2, CXCL5, CXCL6, CXCL8, CXCL9, CXCR2, CXCR3, CYBA, CYBB, DAB2, DCC, DCN, DDR2, DDX18, DDX56, DERL1, DERL2, DERL3, DGKD, DHFR, DIAPH1, DIP2A, DISC1, DKK1, DLG1, DLG2, DLG3, DLG4, DLL1, DMP1, DMPK, DMWD, DNAJC1, DNAJC14, DNM3, DNTT, DPP4, DPT, DRAP1, DRD1, DRD2, DRD3, DRD5, DYNLL2, EBI3, EBNA1BP2, ECE1, ECM1, EDA, EDEM1, EDIL3, EDN1, EDN2, EDN3, EDNRA, EDNRB, EEA1, EED, EHD2, ELMO1, ELN, ELOA, ELOB, EMG1, EMILIN1, ENG, ENPEP, EPB42, EPS8, ESM1, ETF1, EXOC4, F10, F11, F11R, F12, F13A1, F13B, F2, F2R, F2RL1, F2RL3, F3, F5, F7, F8, F9, FAP, FBLN1, FBLN2, FBLN5, FBN1, FBN2, FBXO2, FCER2, FCGR3B, FCGRT, FCHSD2, FCN1, FEZ1, FFAR1, FFAR2, FFAR3, FGA, FGB, FGF1, FGF10, FGF13, FGF17, FGF18, FGF19, FGF2, FGF23, FGF3, FGF4, FGF5, FGF6, FGF7, FGF8, FGF9, FGFBP1, FGFR2, FGFR3, FGFR4, FGFRL1, FGG, FHOD1, FIBP, FKBP1B, FLG, FMNL1, FMOD, FN1, FNTA, FNTB, FSHB, FSHR, FST, FSTL3, FUNDC2, FURIN, FUT1, FZD1, FZD7, FZD8, GABARAP, GABRB1, GABRB3, GAL, GALR1, GALR2, GAST, GBP1, GC, GCG, GCGR, GCK, GCKR, GDA, GDF10, GEMIN4, GFAP, GGA1, GGA2, GGCX, GGT1, GHRH, GHRHR, GHRL, GHSR, GIP, GIPC1, GIPR, GJA8, GJB3, GJC1, GLP1R, GLP2R, GLS2, GLUD2, GNA11, GNA12, GNA13, GNA14, GNA15, GNAI1, GNAI3, GNAO1, GNAQ, GNAS, GNAZ, GNB1, GNB3, GNG10, GNG11, GNG13, GNG2, GNG3, GNG4, GNG5, GNG7, GNG8, GNGT1, GNGT2, GNRH1, GNRHR, GOPC, GOSR1, GOSR2, GP1BA, GP5, GPC1, GPC3, GPC4, GPI, GPLD1, GPR143, GPR151, GPR17, GPR37, GPRASP1, GPSM1, GPSM2, GRAP2, GREM2, GRIA1, GRIA2, GRIA3, GRID2, GRIK1, GRIK2, GRIK5, GRIN2C, GRK5, GRK6, GRM1, GRM2, GRM4, GRM6, GRM7, GRM8, GRN, GRP, GTPBP1, GTPBP3, GUCY1A2, GULP1, HABP2, HACD2, HACD3, HAPLN1, HAX1, HBA1, HBEGF, HBZ, HCLS1, HCRT, HCRTR1, HCRTR2, HEXD, HGF, HGFAC, HLA-DMA, HLA-DMB, HLA-DOB, HLA-DQA1, HLA-DQA2, HLA-DQB1, HLA-DRB3, HOMER1, HOMER3, HP, HPN, HPR, HPX, HRG, HRH4, HSD11B1, HSP90B1, HSPG2, HTR1A, HTR2A, HTR2B, HTR2C, HTR3A, HTR6, IAPP, ICAM2, ICAM3, ICAM4, ICAM5, ICMT, IDE, IFNL2, IFNL3, IGF1, IGF2, IGF2R, IGFALS, IGFBP1, IGFBP2, IGFBP3, IGFBP4, IGFBP5, IGFBP6, IGFBP7, IGL, IGLL1, IGSF8, IL10, IL10RA, IL10RB, IL13RA1, IL1A, IL1B, IL1R1, IL1R2, IL1RAPL1, IL1RN, IL22, IL32, IL38, IL4, INHA, INHBA, INS, ITGA1, ITGA10, ITGA2, ITGA2B, ITGA3, ITGA4, ITGA5, ITGA7, ITGA8, ITGA9, ITGAL, ITGAM, ITGAV, ITGAX, ITGB1, ITGB1BP1, ITGB1BP2, ITGB3, ITGB5, ITGB6, ITGB8, ITIH1, ITLN1, IVL, JAM2, JAM3, JARID2, KCNA3, KCNA4, KCNA5, KCNH2, KCNJ10, KCNJ12, KCNJ15, KCNJ2, KCNJ3, KCNJ4, KCNJ5, KCNJ6, KCNJ9, KCNMA1, KEAP1, KEL, KHK, KIAA0232, KIAA1217, KIF1B, KISS1, KITLG, KLHDC3, KLHL3, KLK1, KLK13, KLK2, KLK3, KLKB1, KNG1, KRAS, KRIT1, KRT1, KRT13, KRT34, KRT35, KRT6A, KRT72, L1CAM, LACRT, LAMA1, LAMA3, LAMA4, LAMA5, LAMB1, LAMB2, LAMB3, LAMC1, LAMC2, LBP, LCAT, LCN1, LCN2, LCT, LDB3, LDLR, LGALS1, LGALS3, LGALS8, LGALS9, LGI1, LGTN, LHB, LHCGR, LIN7A, LIN7B, LIPC, LMAN1, LMBR1L, LOX, LOXL4, LPA, LPXN, LRFN1, LRG1, LRP1, LRP12, LRP2, LRP2BP, LRP5, LRP6, LRP8, LTB4R, LTBP1, LTF, LUM, MACF1, MAD2L2, MADCAM1, MAG, MAGI3, MAP4K4, MAPK12, MAS1, MASP1, MASP2, MATN1, MATN2, MAZ, MBL2, MBTPS1, MC1R, MC2R, MC3R, MC4R, MC5R, MCF2, MCF2L, MCFD2, MCHR1, MCHR2, MDK, MELTF, MEP1A, MESD, MFAP2, MFSD1, MGP, MIA, MIA2, MIB1, MLN, MLNR, MLPH, MMP1, MMP10, MMP11, MMP12, MMP13, MMP14, MMP15, MMP16, MMP17, MMP2, MMP20, MMP25, MMP26, MMP3, MMP7, MMP8, MMP9, MOCOS, MPDU1, MPP2, MRAP, MS4A5, MSN, MST1, MTNR1A, MTNR1B, MTTP, MTUS1, MUC13, MUC16, MUC2, MUC7, MYD88, MYL4, MYOC, MYOZ1, MYOZ3, NAGPA, NAPA, NAPG, NAXE, NBR1, NCF2, NCF4, NCOR2, NDOR1, NDUFS6, NF2, NGB, NID1, NID2, NKX2-5, NLGN1, NLGN2, NME1, NMRK2, NOG, NOS1AP, NOX1, NOXA1, NPFF, NPFFR1, NPFFR2, NPHS1, NPHS2, NPY, NPY1R, NPY2R, NPY5R, NRDC, NRP1, NRP2, NRXN2, NRXN3, NSF, NT5DC2, NT5E, NTN1, NTS, NTSR1, NTSR2, NUCB1, NUMB, NUP214, NUP88, OBSL1, OCRL, OLFM2, OPHN1, OPRD1, OPRK1, OPRL1, OPRM1, OR2T6, OR3A2, OR8D2, ORM1, OSTF1, OTUD4, OXTR, P2RY13, P2RY2, PALLD, PALS1, PAN3, PAPPA, PAPPA2, PARD6G, PATJ, PCDH1, PCED1B, PCF11, PCOLCE, PCSK1, PCSK1N, PCSK2, PCSK4, PCSK5, PCSK6, PCSK7, PCSK9, PDCL, PDE4B, PDGFA, PDGFB, PDIA6, PDYN, PDZD2, PEG3, PEX5, PF4, PF4V1, PFKFB1, PFN1, PGF, PHC1, PHC2, PHC3, PHEX, PHYH, PI3, PICK1, PIP5K1C, PIP5KL1, PKD2, PKHD1, PKIB, PLA2G1B, PLA2G2A, PLA2G4F, PLAT, PLAU, PLCB1, PLCB3, PLEKHA6, PLG, PLIN3, PLP1, PLP2, PLTP, PMAIP1, PMCH, PMP22, PNMA1, PNMA2, POMC, PON1, PORCN, PPBP, PPL, PPM1G, PPY, PRB3, PRB4, PRCP, PRDM16, PRELP, PRG2, PRIMA1, PRKACB, PRKACG, PRKAR2B, PRKN, PRLHR, PROC, PRORP, PROS1, PROZ, PRSS2, PRSS3, PRTN3, PSAP, PTGDR, PTGFRN, PTGIR, PTH, PTHLH, PTP4A2, PTPN5, PTPRG, PTPRM, PTPRN, PTPRS, PTPRU, PTX3, PVR, PYY, PZP, QDPR, QTRT2, RAB10, RAB8B, RAC1, RAD1, RALB, RALBP1, RALGDS, RAMP1, RAMP2, RAMP3, RANBP3, RAP1A, RAP2A, RAPGEF5, RARS2, RASA2, RASD1, RASGRF1, RASGRP2, RASGRP4, RASSF5, RAVER1, RBP4, RCN3, RCVRN, RDX, RECK, REG3A, RELN, REN, RGS1, RGS12, RGS13, RGS14, RGS2, RGS20, RGS4, RGS5, RGS7, RHAG, RHO, RHOB, RIC8A, RIC8B, RING1, RLF, RNASEL, RNF130, RNF2, RNF5, RPH3A, RPL29, RXFP4, RYK, RYR1, RYR2, RYR3, S100A10, S100A13, S100A3, S100P, SAA1, SAA4, SACS, SAP30L, SCARB2, SCFD1, SCG5, SCGB1A1, SCN3A, SCN4A, SCN5A, SCN8A, SCT, SCYL3, SDC1, SDC2, SEC61A2, SEC61B, SELENOS, SELL, SELP, SELPLG, SEMA3A, SEMA3B, SEMA3C, SEMA3F, SEMA4C, SEMA4F, SEMG1, SEMG2, SERF2, SERP1, SERPINA1, SERPINA3, SERPINA4, SERPINA5, SERPINB1, SERPINB13, SERPINB2, SERPINB3, SERPINB6, SERPINB8, SERPINC1, SERPIND1, SERPINE1, SERPINE2, SERPINF2, SERPING1, SERPINI1, SERTAD3, SETX, SFRP2, SFTPD, SGCA, SH3BGRL2, SH3BP5, SH3YL1, SHANK1, SIAH2, SIGIRR, SIGLEC1, SIM2, SIPA1L1, SLA2, SLC1A5, SLC2A4, SLC31A2, SLC4A1, SLC6A12, SLC6A3, SLC6A4, SLC7A6, SLC9A1, SLC9A3, SLC9A8, SLIT1, SLPI, SMG7, SMPDL3A, SNCAIP, SNCB, SNCG, SNTB1, SNTB2, SNTG2, SNX13, SORBS3, SORCS1, SORL1, SOSTDC1, SPARC, SPINT1, SPINT2, SPN, SPOCK1, SPOCK3, SPP1, SPTA1, SRI, SST, SSTR1, SSTR2, SSTR3, SSTR4, SSTR5, ST13, ST6GAL1, STAR, STX2, STX4, SUSD2, SYN2, SYN3, SYNE2, SYT1, TAC3, TACR1, TACR2, TACR3, TAGLN, TAMALIN, TANC1, TBC1D3E, TBC1D3I, TBR1, TBXA2R, TDRD7, TF, TFPI, TFPI2, TFR2, TG, TGFB1, TGFB2, TGFB3, TGFBI, TGFBR3, TGM1, TGM4, THBD, THBS1, THBS2, THY1, TIAM1, TICAM2, TIMP1, TIMP3, TIMP4, TJAP1, TJP1, TJP3, TLN2, TLR1, TLR4, TMPRSS6, TNC, TNFAIP6, TNFRSF10C, TNFRSF11B, TNFSF10, TNFSF13, TNS2, TNS3, TOMM20, TPBG, TRAM1, TRH, TRHR, TRIO, TRMT10C, TRPC1, TRPC4, TRPC5, TSHB, TSHR, TSPAN3, TSPAN4, TSPAN7, TTC1, TTR, TXNDC2, TYRP1, UBE2G1, UBE2G2, UBE2L6, UCN, UCN2, UCN3, UNC79, UPF1, USH2A, VAMP1, VAMP2, VANGL1, VAPA, VAPB, VASN, VCAM1, VEGFB, VEGFD, VIP, VIPR1, VIPR2, VLDLR, VPREB1, VTN, VWA1, VWF, WASHC3, WFS1, WHRN, WNT1, WNT2, WNT3A, WNT7B, ZBED1, ZBTB25, ZBTB7B, ZC3H7A, ZDHHC17, ZHX2, ZMYND19, ZNF232, ZNF250, ZNF292, ZP3, ZP4

Column: 1479-5876-11-177-S4.xls-Fourth_Module_GSEA-Unnamed_0
Genes (1155): AARS1, AASDHPPT, ABCD4, ABI1, ABLIM1, ABLIM3, ACACA, ACADM, ACADVL, ACD, ACLY, ACO2, ACTA1, ACTBL2, ACTC1, ACTG1, ACTG2, ACTN1, ACTR2, ACTR3, ADCY1, ADCYAP1R1, ADD1, ADRA2B, AHSA1, AIF1, AKAP10, AKAP8, AKAP8L, ALDH2, ALDH3A2, ALOX12, ALOX12B, ALPL, ALYREF, ANAPC11, ANKHD1, ANKRD17, ANKRD28, ANXA1, ANXA5, ANXA6, AP1B1, AP2A2, AP2S1, AP3B1, AP3B2, AP3D1, APAF1, APBA1, APBA2, APBA3, APBB1, APH1B, APLP1, APOBEC3C, APP, APTX, ARF1, ARHGAP8, ARHGEF2, ARHGEF6, ARID3B, ARL1, ARL15, ARL2, ARL2BP, ARPC1A, ARPC2, ARPC3, ARPC4, ARPC5, ARR3, ARRB1, ARRB2, ASB13, ASB3, ATAD3A, ATP12A, ATP5MF, ATP6V1B1, ATXN3, B4GALT1, BACE1, BACH2, BAG2, BAG4, BAHD1, BAIAP2L1, BCLAF1, BFAR, BFSP1, BIRC2, BIRC3, BOLA2, BOP1, BPGM, BRI3, BRIX1, BSN, BSPRY, BTBD1, BYSL, C1QBP, C5AR1, CA2, CABIN1, CACNA1E, CALD1, CALM3, CALU, CAMK1, CAMSAP2, CAP2, CAPN1, CAPN3, CAPZA1, CAPZA2, CAPZA3, CAPZB, CARS1, CASC3, CASP1, CASP10, CASP12, CASP14, CASP2, CASP3, CASP4, CASP5, CASP6, CASP7, CASP8, CASP8AP2, CATSPERT, CBR1, CBX3, CCDC50, CCIN, CCL14, CCNG2, CCS, CCT2, CCT3, CCT4, CCT5, CCT6A, CCT6B, CCT7, CCT8, CD4, CD40, CD59, CD99, CDC26, CDC42, CDCA4, CDCA5, CDIPT, CDK14, CDK16, CDK4, CDK6, CENPB, CEP170, CEP43, CFAP52, CFAP57, CFL1, CFL2, CFLAR, CHMP2B, CHTF18, CHUK, CIP2A, CIRBP, CLCN3, CLIC1, CLIC5, CLK3, CLN5, CLNS1A, CLSTN1, CLTA, CLTB, CLTC, CMIP, CNBP, CNGA2, CNGA3, CNTN3, CNTN4, CNTN5, CNTNAP3, CNTRL, COMMD10, COMMD2, COMMD3, COMMD4, COMMD5, COMMD6, COMMD7, COMMD8, COPB1, COPB2, COPE, CORO1B, CORO1C, CPA1, CPNE1, CRADD, CRNKL1, CRTC2, CRTC3, CRYAB, CRYBB2, CRYGC, CSN2, CSRP1, CSRP3, CSTB, CTPS1, CTTN, CTTNBP2, CUL5, CYFIP1, CYFIP2, DAP3, DAPK1, DAPK3, DBN1, DBT, DCD, DCTN1, DDIT4, DDX1, DDX17, DDX27, DDX3X, DDX5, DDX6, DEDD, DEDD2, DEFA5, DENR, DFFA, DGKE, DGKG, DHRS2, DHRS7, DHX15, DHX36, DHX9, DIABLO, DIRAS2, DKC1, DLD, DLST, DMAP1, DMD, DNAH1, DNAH3, DNAJA1, DNAJA2, DNAJB1, DNAJC3, DNAJC6, DNASE1, DNASE2, DNM1, DOCK4, DOCK7, DPP6, DPYSL2, DRP2, DSC1, DSC2, DSG1, DSG2, DSG3, DSP, DTNA, DTNB, DUSP23, DUT, DYNC1H1, DYNLL1, ECH1, EDARADD, EEF1A1, EEF1A2, EEF1B2, EEF1G, EEF2, EFTUD2, EIF2AK2, EIF3K, EIF4A1, EIF4A2, EIF4G1, EIF4G2, EIF4G3, ELAVL1, EML3, EN1, ENO1, ENO2, ENTR1, EPB41L2, EPB41L3, EPN2, EPPK1, EPRS1, EPS8L2, ERC1, ERC2, ERH, ERI3, ERN1, ETHE1, EVPL, EYA1, EYA2, FAAH, FADD, FAHD1, FAM107A, FAM120A, FAM124B, FAM234A, FANCC, FASN, FBL, FBP1, FBXO28, FBXW11, FBXW7, FDFT1, FECH, FGD4, FGFR1OP2, FIS1, FKBP8, FLII, FLNA, FLNB, FLOT2, FOLH1, FOXK1, FPR1, FSCN1, FXR1, FXR2, G6PD, GAPDH, GAS1, GAS2, GAS7, GBF1, GEM, GEMIN5, GLG1, GLUL, GMFB, GNAI2, GNMT, GOLGA3, GPAA1, GREM1, GRIK3, GRK4, GRM3, GRPEL1, GRWD1, GSN, GSTM1, GSTM3, GSTP1, GUCA1A, GZMB, H1-1, H1-10, H1-2, H2AC15, H2AC18, H2AC21, H2AC8, H2AX, H2BC17, H2BC3, H2BC9, H3-3A, H3C4, H4C14, HADHB, HARS1, HCFC2, HDAC2, HDLBP, HECTD1, HINFP, HIP1, HIP1R, HLA-DPA1, HOXC4, HSBP1, HSP90AA1, HSPA1A, HSPA1L, HSPA2, HSPA4, HSPA5, HSPA6, HSPA8, HSPB1, HSPB6, HSPD1, HSPH1, HTATSF1, HTRA1, IDH1, IDH3A, IDH3B, IER5, IFT54, IFT57, IGBP1, IGF2BP1, IGF2BP2, IGF2BP3, IKBKB, IL18, IL37, ILF2, ILF3, IMPDH2, INA, INPP5A, INPP5E, IP6K2, IPO13, IPO7, IPO8, IQCB1, IQGAP1, IQGAP2, IRAG1, IRAK1BP1, IRAK2, IRS4, ITM2C, ITPK1, JUN, JUP, KBTBD3, KCNAB1, KCNAB2, KCNK15, KCNK3, KCNK9, KCNN2, KCNN4, KCNQ3, KHDRBS3, KIF15, KIF17, KIF2C, KIF3A, KLHDC2, KLHL22, KMT5B, KPNA3, KPNA5, KPNB1, KRR1, KRT10, KRT14, KRT16, KRT18, KRT19, KRT2, KRT20, KRT31, KRT32, KRT33B, KRT37, KRT38, KRT5, KRT6B, KRT7, KRT8, KRT81, KRT85, KRT9, KRTAP19-5, L3MBTL1, LARP4B, LBR, LDHA, LGALS2, LGALS4, LIMA1, LMNA, LMO7, LPP, LRP1B, LRP4, LRPPRC, LSAMP, LTA, LTB, LTBR, LUZP1, LXN, LYL1, LYZ, LZTS2, MAFB, MAGOH, MAN2A2, MAP1A, MAP1B, MAP1LC3A, MAP1LC3B, MAP3K10, MAP3K14, MAP3K8, MAP6, MAPKAP1, MARK4, MATR3, MBIP, MCCC1, MCM3, MCM5, MCM6, MDH1, MDH2, MDN1, MFAP1, MICALL1, MID1, MLF1, MLXIP, MME, MMRN1, MOG, MPRIP, MPST, MRPL12, MRPL20, MRPL43, MRPL44, MRPS22, MRPS25, MRPS26, MRPS27, MSR1, MTCH1, MTCL1, MTDH, MTHFD1, MTMR2, MTR, MTREX, MVD, MYBPC3, MYCBP2, MYF6, MYH1, MYH10, MYH9, MYL3, MYL6, MYL9, MYLK2, MYO18A, MYO1B, MYO1C, MYO3B, MYO6, MYO7A, MYO9B, MYOCD, MYOM1, MYOM2, NAA10, NANS, NAP1L1, NARF, NCALD, NCAM2, NCBP1, NCBP2, NCKAP1, NCSTN, NDRG1, NDUFA10, NDUFA9, NDUFB4, NDUFS1, NDUFS7, NECTIN1, NEFL, NFKB1, NFKB2, NFKBIA, NFKBIB, NFKBIE, NFKBIZ, NHERF1, NHERF2, NIT1, NKD1, NKIRAS2, NKTR, NME2, NNT, NOL3, NOLC1, NONO, NOTCH1, NPHP1, NPM1, NQO1, NRXN1, NSMAF, NUAK1, NUCLEOLIN, NUDT3, NUFIP2, NXT1, OBSCN, OPCML, OPN4, OSBP2, OVGP1, P2RY1, P4HB, PABPC1, PABPC4, PACSIN1, PAIP1, PANK2, PAPOLA, PARG, PARK7, PARN, PARP1, PAWR, PC, PCCA, PCCB, PCGF2, PCMT1, PCNA, PCP4, PCYT1A, PDCD10, PDCD11, PDCD2, PDCD6, PDCL2, PDE1A, PDE4D, PDE5A, PDIA5, PDIK1L, PDLIM7, PES1, PFDN1, PFDN2, PFDN5, PFDN6, PFKFB3, PFKL, PGAM1, PGK1, PGM5, PHB1, PHF10, PHGDH, PHKA2, PHKB, PHLDB2, PIGK, PIGT, PIK3R4, PKM, PKP1, PKP4, PLA1A, PLA2G4A, PLCD1, PLEC, PLS3, PNKP, PODXL, POLR1A, POLR1B, POLR1C, POLR1D, POLR1F, POLR1G, POLR2E, POLR3D, POLRMT, PPEF1, PPEF2, PPFIA1, PPFIA2, PPFIA3, PPIA, PPIF, PPM1A, PPM1B, PPM1E, PPME1, PPP1CB, PPP1R12A, PPP2CA, PPP2CB, PPP2R1A, PPP2R1B, PPP2R2A, PPP2R2B, PPP2R2C, PPP2R5B, PPP2R5C, PPP2R5D, PPP3CA, PPP3R1, PPP4C, PPP4R2, PPP6C, PPP6R1, PPP6R2, PRDM12, PRDX1, PRDX2, PRDX3, PRDX4, PRDX6, PRMT1, PRMT5, PRNP, PRP4K, PRPF38B, PRPS1, PRR14, PRSS1, PSAT1, PSEN1, PSEN2, PSENEN, PSMA5, PSMB5, PSMD1, PSMD2, PSME1, PSME2, PTBP1, PTCH2, PTPRD, PTPRO, PYGB, QRICH2, RAB11A, RAB18, RAB1A, RACK1, RAD21, RALA, RALGPS2, RAN, RANGAP1, RAP2B, RARS1, RB1, RBBP7, RBBP9, RBM10, RBM25, RBM39, RBM7, RCC2, RCN1, RCN2, RCOR2, RECQL4, REL, RELA, RELB, REM1, RFX5, RGS3, RHPN1, RICTOR, RIOK1, RIOK3, RIPK1, RIPK3, RLBP1, RMDN3, RNASE6, RNF168, RNF40, RNF41, RO60, ROCK1, RPA1, RPGR, RPL10, RPL11, RPL12, RPL14, RPL15, RPL17, RPL18, RPL18A, RPL19, RPL21, RPL22, RPL23, RPL23A, RPL24, RPL26, RPL27, RPL27A, RPL28, RPL3, RPL30, RPL31, RPL35, RPL35A, RPL4, RPL5, RPL6, RPL7, RPL7A, RPL8, RPLP0, RPLP1, RPLP2, RPN2, RPS10, RPS11, RPS12, RPS13, RPS14, RPS15A, RPS16, RPS17, RPS18, RPS19, RPS19BP1, RPS2, RPS20, RPS23, RPS24, RPS25, RPS26, RPS27, RPS27A, RPS27L, RPS28, RPS3, RPS3A, RPS4X, RPS5, RPS6, RPS7, RPS8, RPS9, RPSA, RSF1, RTF1, RTN1, RTN2, RUVBL1, RUVBL2, RYBP, S100A6, S100A7, S100A8, S100A9, SACK1F, SACK1G, SAFB2, SAG, SAMD4A, SAMD4B, SCIN, SCYL2, SDC3, SDF4, SDHA, SEL1L, SERBP1, SERPINH1, SERTAD4, SESN2, SF3B1, SF3B2, SF3B3, SFPQ, SFXN3, SGCZ, SGO1, SGO2, SHMT2, SIKE1, SIL1, SIRT6, SKA2, SLC16A1, SLC22A11, SLC25A1, SLC25A11, SLC25A4, SLC26A3, SLC34A1, SLC4A7, SLC6A2, SLC8A1, SLC8A3, SLC9A5, SLMAP, SMARCA5, SMTN, SMU1, SNRPA, SNRPA1, SNRPB, SNRPD1, SNRPD2, SNTA1, SNX4, SOD1, SON, SOS1, SOX30, SPAG8, SPAG9, SPARCL1, SPIN3, SPINK5, SPON1, SPRR1A, SPTAN1, SPTBN1, SPTBN2, SPTLC1, SRP14, SRP72, SRP9, SRPK2, SRSF1, SRSF10, SRSF11, SRSF6, SSBP1, SSR4, SSRP1, STARD13, STAT1, STC2, STK24, STK25, STK38, STOML2, STRIP2, STRN, STRN3, SUMO4, SURF6, SVIL, SYNE1, SYNPO, TAB1, TAB2, TAOK2, TBCC, TBCE, TCEAL1, TCF21, TCHP, TCOF1, TDP2, TERF2, TERT, TES, TFAP2A, TFCP2, TFG, TGM2, THOC1, THRAP3, TIA1, TICAM1, TIMM44, TIMM50, TINF2, TIPRL, TLX1, TLX2, TM2D1, TM4SF1, TM9SF1, TMED10, TMED2, TMEM102, TMEM147, TMEM43, TMPO, TMSB4X, TMSB4Y, TMT1A, TNF, TNFAIP3, TNFRSF10A, TNFRSF10B, TNFRSF11A, TNFRSF12A, TNFRSF13B, TNFRSF17, TNFRSF18, TNFRSF19, TNFRSF1A, TNFRSF1B, TNFRSF21, TNFRSF25, TNFRSF4, TNFRSF9, TNFSF14, TNFSF9, TNIP1, TNIP2, TNIP3, TNNI1, TNPO1, TNPO2, TOM1, TOMM40, TOMM70, TOP1, TOR1AIP1, TP53I3, TPD52L1, TPH1, TPM1, TPM2, TPM3, TPM4, TRA2A, TRADD, TRAF1, TRAF2, TRAF3, TRAF3IP2, TRAF5, TRIM28, TRIM37, TRIM38, TRIM56, TRIOBP, TRIP12, TRIP13, TRO, TRPT1, TRPV4, TSC22D3, TSSC4, TSSK6, TST, TTK, TUBA8, TUBB, TUBB2A, TUBB3, TUBB4B, TUBB6, TUBB8, TUFM, TXNL1, UACA, UBA52, UBC, UBE2F, UBE4B, UCHL3, UCP2, UCP3, UFL1, UGDH, UMOD, UMPS, UNC5CL, UNG, UPP1, UPP2, USP1, USP2, USP24, USP37, USP53, USP7, USP9X, UTRN, VASP, VAV2, VAV3, VBP1, VCP, VDAC1, VDAC2, VDAC3, VIM, VPS4A, VRK1, VRK3, WDR1, WDR77, WIZ, WNK3, WWC2, WWTR1, XPO1, XPO4, XRCC4, XRCC5, XRCC6, YBX1, YBX3, YWHAB, YWHAE, YWHAG, YWHAH, YWHAQ, YWHAZ, ZBTB14, ZBTB43, ZFAND5, ZMPSTE24, ZNF10, ZNF143, ZNF205, ZNF239, ZNF24, ZNF382, ZNF581, ZNG1B, ZNRD2, ZRANB2, ZYX

Column: 1479-5876-11-177.nxml--Target_protein_in_core_DHN
Caption: reported serendipitous effects on cognition that target several proteins in the core DHN (Table **5**)  Drugs with serendipitous off-target effects on cognition and memoryRXRAESR1HDAC2CSNK2A1BRAFCREB1
Genes (6): BRAF, CREB1, CSNK2A1, ESR1, HDAC2, RXRA
